Paper: PMC13554720
Gene lists read by software from the paper's tables and supplementary files (Rummagene). Names were converted to human gene symbols, whatever the organism studied; row order is not kept.

Column: ACEL-25-e70705-s001.docx-2-Gene
Genes (6): CDKN2A, FOSL1, GAPDH, POU5F1, SOX2, TP53
